Paper: PMC10783619 (part 1 of 3)
Source: Rummagene, which extracts columns of genes from supplementary tables. Genes are given as human symbols even where the study used another organism, and not in the table's order.

Column: mmc2.xlsx-EnduranceMaleVSStrengthMale-Unnamed_6
Caption: how many proteins that are unique to one or more group comparisons. See also **Table S1**  Table S1. List of all differentially regulated proteins, related to Figures 1 and 2
Genes (686): AARS2 AASS ABAT ABCB10 ABCB6 ABCD3 ABCE1 ABCF2 ABHD11 ACAA1 ACACA ACACB ACAD11 ACADM ACADS ACO2 ACOD1 ACOT11 ACP6 ACSL1 ACSL3 ACSL5 ACSM1 ACSM2A ACSM2B ACSS1 ACSS3 ADCK1 ADCK5 ADHFE1 AFG1L AFG2A AFG3L2 AGK AGMAT AGPAT4 AGPAT5 AGXT AGXT2 AIFM3 AK3 AKAP1 AKAP10 AKR7A2 ALAS1 ALDH1B1 ALDH1L1 ALDH6A1 ALDH9A1 ALKBH7 ANGEL2 ANTKMT APEX2 APOOL ARL2 ARMC1 ARMC10 ARMCX1 ARMCX2 ASPNAT ATCAY ATIC ATP23 ATP5F1A ATP5F1D ATP5F1E ATP5MC1 ATP5MC2 ATP5MC3 ATP5ME ATP5MF ATP5MGL ATP5MJ ATP5MK ATP5PB ATP5PD AUH BAD BAG2 BAX BCAT2 BCKDHA BCKDHB BCL2A1 BCL2L1 BCL2L11 BCL2L13 BCL2L2 BCS1L BDH1 BID BNIP3 BNIP3L BOK C1QBP C5orf63 C6orf136 CA5A CALR CARD19 CASP3 CAT CBR4 CCDC51 CDK5RAP1 CEP89 CHCHD10 CHCHD3 CHCHD4 CHCHD5 CISD1 CISD2 CKMT1A CLIC1 CLPP CLPX CLYBL CMC1 CMC2 COA3 COA4 COA5 COA6 COA7 COA8 COASY COMT COMTD1 COQ10A COQ2 COQ3 COQ5 COQ6 COQ7 COQ8A COQ8B COQ9 COX10 COX14 COX17 COX18 COX19 COX20 COX4I2 COX6A1 COX6B1 COX7A2 COX7B2 COX8A COX8C COXFA4 CPS1 CPT1A CPT1B CPT1C CROT CRY1 CSKMT CYB5R3 CYCS CYP11A1 CYP24A1 CYP27B1 DAP3 DBI DCXR DDX28 DELE1 DEPP1 DGLUCY DHODH DHRS2 DHRS4 DHX30 DIABLO DLD DLST DMAC2 DMAC2L DMGDH DMPK DNAJA3 DNAJC11 DNAJC28 DNAJC4 DNLZ DPYSL4 DUS2 ECH1 ECHDC3 ECI1 ECI2 ECSIT EHHADH EMC8 ENDOG ERAL1 ETFA ETFB ETFDH ETFRF1 ETHE1 EXD2 FABP1 FAHD2A FAM185A FARS2 FASTK FASTKD4 FDPS FDX1 FDXR FHIT FKBP8 FMC1 FOXRED1 FTMT G0S2 GADD45GIP1 GARS1 GATB GATD3 GFER GFM1 GFM2 GLRX5 GLUD1 GLUD2 GLYAT GOLPH3 GPAT2 GPD1 GPT2 GRHPR GRSF1 GSR GSTK1 GSTZ1 GTPBP10 GTPBP3 GUK1 HADH HADHB HAO2 HARS2 HDHD5 HEMK1 HIBADH HINT2 HK1 HK2 HOGA1 HPDL HSD17B10 HSD17B4 HSDL1 HSDL2 HSPA1A HSPA9 HSPD1 HSPE1 HTATIP2 HTD2 IARS2 IDE IDH3B IDI1 IMMP1L IMMT ISCA1 ISOC2 KARS1 KMO KYAT3 L2HGDH LACTB LACTB2 LDHAL6B LDHB LDHD LETM1 LETMD1 LIAS LIG3 LRPPRC LRRC59 LYPLA1 LYRM2 LYRM4 LYRM7 MACROD1 MAIP1 MAOA MAOB MARCHF5 MAVS MCAT MCCC2 MCL1 MCRIP2 MCU MCUB MDH2 ME2 ME3 MECR METTL4 METTL5 MICOS13 MICU1 MIGA1 MIGA2 MIPEP MISO1 MIX23 MLYCD MMAA MMAB MMADHC MMUT MPC1 MPC1L MPC2 MPV17 MPV17L2 MRM1 MRM2 MRM3 MRPL12 MRPL13 MRPL15 MRPL16 MRPL18 MRPL20 MRPL21 MRPL27 MRPL3 MRPL30 MRPL34 MRPL37 MRPL39 MRPL4 MRPL40 MRPL41 MRPL42 MRPL43 MRPL44 MRPL45 MRPL50 MRPL52 MRPL54 MRPL55 MRPL57 MRPL58 MRPL9 MRPS10 MRPS12 MRPS14 MRPS15 MRPS17 MRPS18A MRPS18B MRPS18C MRPS2 MRPS21 MRPS22 MRPS28 MRPS30 MRPS34 MRPS35 MRPS5 MRPS6 MRPS7 MSRA MSRB3 MSTO1 MT-ND2 MT-ND3 MT-ND6 MTARC2 MTERF2 MTERF3 MTFMT MTFP1 MTFR1 MTFR1L MTG1 MTHFD1L MTHFD2 MTHFS MTIF3 MTRES1 MTRF1 MTX3 MYH10 MYH9 NADK2 NAXE NBR1 NDUFA10 NDUFA11 NDUFA12 NDUFA13 NDUFA2 NDUFA5 NDUFA6 NDUFAB1 NDUFAF1 NDUFAF2 NDUFAF6 NDUFAF8 NDUFB11 NDUFB3 NDUFB4 NDUFB5 NDUFB7 NDUFB8 NDUFS1 NDUFS2 NDUFS3 NDUFS4 NDUFS5 NDUFS8 NDUFV1 NDUFV2 NDUFV3 NFU1 NGRN NIF3L1 NIPSNAP1 NIPSNAP3A NIT2 NLRX1 NME3 NME4 NMNAT3 NNT NOA1 NOCT NSUN3 NT5DC2 NTHL1 NUDT13 NUDT2 NUDT6 NUDT8 NUDT9 OCIAD1 OGDHL OGG1 OPA1 OSBPL1A OSGEPL1 OXA1L OXCT1 OXCT2 OXLD1 OXSM P4HB PAICS PAPSS2 PARK7 PARS2 PC PCCA PDE2A PDF PDHA1 PDHB PDK2 PDK3 PDP2 PET100 PET117 PEX11B PGS1 PHB1 PHB2 PHYH PICK1 PIF1 PIGBOS1 PISD PLSCR3 PMPCA PMPCB PNKD PNPO PNPT1 POLDIP2 POLG POLG2 PPA2 PPIF PPOX PRDX2 PRDX3 PRDX6 PRELID1 PRELID3A PRELID3B PRORP PRSS35 PRXL2A PSAP PTCD2 PTGES2 PTPMT1 PTRH1 PUS1 PUSL1 PYCR1 PYCR2 PYURF QRSL1 QTRT2 RAB10 RAB5IF RARS2 RBFA RCC1L RDH13 RECQL4 REXO2 RFK RHOT1 RHOT2 RIDA RMDN3 RMND1 ROMO1 RPIA RPL10 RPUSD3 RTL10 RTN4IP1 SAMM50 SARDH SCO1 SCO2 SDHAF1 SDHAF3 SDHB SDHD SDR39U1 SELENOO SEPTIN4 SERAC1 SERHL2 SETD9 SFXN1 SFXN4 SFXN5 SIRT3 SIRT4 SIRT5 SLC25A1 SLC25A10 SLC25A13 SLC25A14 SLC25A15 SLC25A19 SLC25A2 SLC25A20 SLC25A21 SLC25A22 SLC25A24 SLC25A26 SLC25A27 SLC25A28 SLC25A29 SLC25A3 SLC25A30 SLC25A31 SLC25A32 SLC25A33 SLC25A35 SLC25A36 SLC25A4 SLC25A41 SLC25A42 SLC25A44 SLC25A46 SLC25A47 SLC25A5 SLC25A52 SLC30A9 SLC8B1 SLIRP SMCP SMDT1 SMIM20 SNAP29 SOD1 SOD2 SPATA18 SPATA19 SPATA20 SPG7 SPHK2 SPHKAP SPIRE1 SPR SPRYD4 SQOR SSBP1 STAR STARD7 STOML2 STYXL1 SUCLG1 SUCLG2 SUGCT SUOX SUPV3L1 SURF1 TACO1 TAMM41 TANGO2 TDRKH TFAM TFB1M TFB2M THEM4 THEM5 THG1L TIMCC TIMM10B TIMM17A TIMM17B TIMM21 TIMM23 TIMM23B TIMM29 TIMM50 TIMM8A TIMM8B TIMMDC1 TMEM11 TMEM126A TMEM14C TMEM177 TMEM186 TMEM65 TMLHE TMX2 TOMM20L TOMM22 TOMM34 TOMM40L TOMM70 TRAP1 TRIT1 TRMT1 TRMT2B TRMT5 TRMT61B TRMU TRNT1 TRUB2 TSPO TSPOAP1 TST TWNK TXN2 TXNRD1 TXNRD2 UBE2N UBE3B UCP1 UNG UQCC2 UQCC4 UQCR11 UQCRB UQCRFS1 UQCRH UQCRQ VDAC2 VIM VPS13D VWA8 WARS2 YARS2 YBEY YRDC

Column: mmc2.xlsx-AllEndVSAllCon-Gene_Name
Caption: how many proteins that are unique to one or more group comparisons. See also **Table S1**  Table S1. List of all differentially regulated proteins, related to Figures 1 and 2
Genes (1154): AASS ABCB7 ABCB8 ABCF1 ABHD10 ABHD11 ABHD16A ACAA1 ACAA2 ACAD8 ACAD9 ACADM ACADS ACADSB ACADVL ACAT1 ACO1 ACO2 ACOT13 ACOT2 ACOT9 ACSF2 ACSF3 ACSL1 ACSS1 ACSS3 ACTA1 ACTN1 ACTN3 ACTR1A ACY1 ADD3 ADHFE1 ADPRS ADSL ADSS1 AFDN AFG1L AFG3L2 AGBL1 AGK AGL AGO2 AHCY AIFM1 AK1 AK2 AK3 AKAP1 AKAP9 AKTIP ALDH1B1 ALDH2 ALDH4A1 ALDH5A1 ALDH6A1 ALDH7A1 ALDH9A1 ALDOA ALDOC AMPD3 ANK3 ANKRD2 ANOS1 ANP32E ANXA6 ANXA7 AP1G1 APIP APOBEC2 APOO APOOL ARHGDIA ARHGDIB ARHGEF10L ARHGEF6 ARL1 ARL2 ARL3 ARL6IP5 ARL8A ARMCX3 ARPC3 ART3 ASAH1 ASB14 ASB4 ASB8 ASPH ATAD1 ATAD3A ATG7 ATL2 ATP1A1 ATP2A1 ATP5F1A ATP5F1B ATP5F1C ATP5F1D ATP5F1E ATP5IF1 ATP5MC1 ATP5ME ATP5MF-PTCD1 ATP5MG ATP5MJ ATP5MK ATP5PB ATP5PD ATP5PF ATP5PO ATP6V1D ATP6V1E1 ATP6V1H ATP8A1 ATPAF1 ATPAF2 AUH BAG1 BAG2 BANF1 BCAT2 BCKDHA BCKDHB BCKDK BCL2L13 BCO2 BCS1L BDH1 BDH2 BIN1 BLMH BPHL BTF3L4 C10orf71 C11orf58 C1QBP CAB39 CACNA1S CACNA2D1 CACNB1 CACNG1 CALU CAMK2A CAMK2B CAMK2G CAND1 CAP2 CAPN1 CAPZA1 CAPZA2 CAPZB CARD19 CARM1 CARS2 CASQ1 CASQ2 CASTOR2 CAV1 CAV3 CAVIN2 CAVIN4 CBR1 CBR4 CCDC127 CCPG1 CDC37 CDH5 CFL1 CHAC2 CHCHD3 CHCHD4 CHCHD7 CHMP3 CISD1 CISD3 CKB CKMT1B CKMT2 CLIP1 CLPB CLPX CLUH CMBL CMC2 CNST COA3 COA6 COL15A1 COMMD9 COMTD1 COPA COPB1 COPS3 COPS4 COPS5 COPS6 COPS8 COQ10A COQ3 COQ5 COQ6 COQ7 COQ8A COQ9 CORO7-PAM16 COX11 COX15 COX19 COX20 COX4I1 COX5A COX5B COX6A2 COX6B1 COX6C COX7A1 COX7A2 COX7A2L COX7B COX7C COX8A COXFA4 CPOX CPT1B CPT2 CRAT CRYZ CS CSDE1 CSE1L CSRP3 CTNND1 CTPS1 CTSB CTSD CTTN CUL1 CUL2 CUL3 CUL5 CYB5B CYB5R1 CYB5R3 CYC1 CYCS CYRIB CZIB D2HGDH DAG1 DAP3 DARS2 DBT DCAF6 DCTN4 DCTPP1 DCUN1D1 DCXR DDAH1 DDB1 DDOST DDX3X DECR1 DEPTOR DHCR7 DHODH DHRS4 DHRS7 DHX9 DIABLO DIAPH1 DIAPH2 DLAT DLD DLST DMAC2L DMD DNAJA1 DNAJA3 DNAJA4 DNAJB5 DNAJC11 DNAJC19 DRG2 DTNA DUS4L-BCAP29 DYNC1H1 DYSF EARS2 ECH1 ECHDC1 ECHDC2 ECHDC3 ECHS1 ECI1 ECI2 ECPAS ECSIT EEF1A2 EEF1B2 EEF2 EEF2K EFHD1 EFTUD2 EGFLAM EHD1 EIF2B1 EIF2B2 EIF2B3 EIF2S1 EIF2S3 EIF3A EIF3B EIF3L EIF4A1 EIF4A2 EIF4G1 EIF4G2 EIF4G3 EIF5 ELMO2 ELN ELP3 EML1 ENDOG ENO3 EPS15 EPS15L1 ERI3 ERMP1 ESD ETFA ETFB ETFDH ETFRF1 FAAH FABP3 FABP4 FAHD1 FAM120B FAM162A FAM240C FASTKD2 FASTKD4 FDXR FH FHIT FHL1 FHL3 FHOD1 FILIP1 FIS1 FLAD1 FLII FMC1 FN3K FRMD3 FUNDC1 FUNDC2 FUS FXN FXR1 FXYD1 FYCO1 G3BP2 GAA GALK1 GAPDH GATD3 GBE1 GCDH GCN1 GCSH GET1-SH3BGR GFM1 GFM2 GGCT GGH GHITM GK GLO1 GLRX GLRX5 GLUD1 GMPR GNAS GNG11 GNG12 GOT1 GOT2 GPC1 GPD1 GPD1L GPD2 GPHN GPS1 GPT GPX1 GRB2 GRHPR GRPEL1 GSK3A GSN GSR GSTK1 GSTO1 GSTP1 GTPBP10 GUF1 GUSB GYS1 H1-2 H3-7 H6PD HACD1 HADH HADHA HADHB HAGH HARS2 HAX1 HCCS HDDC2 HDDC3 HDGF HDHD3 HDHD5 HDLBP HEXA HEXB HIBADH HIBCH HINT1 HINT2 HMCN2 HMGB1 HMGCL HMOX2 HNRNPA1 HNRNPDL HOMER1 HOOK3 HSD17B10 HSD17B12 HSD17B4 HSD17B8 HSDL1 HSDL2 HSP90AB1 HSPA2 HSPA5 HSPA9 HSPB1 HSPB3 HSPB6 HSPD1 HSPE1 HTRA2 IAH1 IARS2 IBA57 ICMT IDE IDH2 IDH3A IDH3B IDH3G IDI1 IFRD2 IGFN1 IMPA2 IMPDH2 IPO7 ISCA2 ISCU ISOC2 ITGA6 ITGB1BP2 ITIH5 JPH1 JPH2 JSRP1 KGD4 KLHL31 KLHL34 KPNA1 KPNA3 KPNB1 L2HGDH LAMA2 LAMB2 LANCL2 LAP3 LARP1 LARS2 LDAF1 LDHA LDHB LDHD LETM1 LGALS1 LHPP LIMCH1 LIPE LMCD1 LMNA LMNB2 LMOD1 LNPK LONP1 LRPAP1 LRPPRC LRRC2 LRRC20 LRRC47 LRRFIP2 LRSAM1 LSS LTA4H LYPLA1 LYPLAL1 LYRM4 LYRM7 MAGT1 MAIP1 MAN2C1 MAOB MAP1S MAP2K2 MAP3K20 MAP7D1 MAPDA MAPK1 MAPK12 MAPK9 MAPKAPK2 MAPRE2 MARS2 MAVS MCAT MCCC1 MCCC2 MCEE MCFD2 MCTS1 MCU MDH1 MDH2 ME2 ME3 MECP2 MECR MEMO1 METTL26 MFF MICOS13 MICU1 MICU2 MIMS1 MIPEP MLYCD MMAA MMAB MMUT MOB2 MPC2 MPST MRC2 MRPL1 MRPL10 MRPL11 MRPL13 MRPL15 MRPL16 MRPL17 MRPL19 MRPL20 MRPL21 MRPL23 MRPL24 MRPL28 MRPL3 MRPL33 MRPL37 MRPL39 MRPL4 MRPL40 MRPL41 MRPL44 MRPL45 MRPL46 MRPL47 MRPL48 MRPL49 MRPL50 MRPL54 MRPL55 MRPL58 MRPL9 MRPS10 MRPS11 MRPS14 MRPS15 MRPS16 MRPS17 MRPS18B MRPS21 MRPS22 MRPS23 MRPS25 MRPS27 MRPS30 MRPS31 MRPS33 MRPS34 MRPS35 MRPS5 MRPS6 MRPS7 MRPS9 MRRF MSN MSRB3 MT-ATP6 MT-CO2 MT-CYB MT-ND2 MT-ND4 MT-ND5 MTCH2 MTDH MTIF2 MTOR MTPN MTRES1 MTX1 MTX2 MUL1 MUSTN1 MYBPC1 MYBPC2 MYBPH MYCBP MYG1 MYH1 MYH2 MYH4 MYH6 MYH7 MYH7B MYH8 MYL1 MYL11 MYL3 MYL5 MYL7 MYLK2 MYO18B MYO1B MYOM1 MYOZ1 MYPN NAA50 NAE1 NAGK NAMPT NAP1L4 NAXE NCALD NCEH1 NCK2 NDRG2 NDUFA10 NDUFA11 NDUFA12 NDUFA13 NDUFA2 NDUFA3 NDUFA5 NDUFA6 NDUFA7 NDUFA8 NDUFA9 NDUFAB1 NDUFAF2 NDUFAF4 NDUFAF5 NDUFAF7 NDUFB1 NDUFB10 NDUFB11 NDUFB3 NDUFB4 NDUFB5 NDUFB6 NDUFB7 NDUFB8 NDUFB9 NDUFC1 NDUFC2 NDUFS1 NDUFS2 NDUFS3 NDUFS4 NDUFS5 NDUFS6 NDUFS7 NDUFS8 NDUFV1 NDUFV2 NDUFV3 NEB NEK7 NEXN NFIC NFS1 NFU1 NHERF2 NIBAN1 NIBAN2 NID1 NIPSNAP2 NIPSNAP3A NIT2 NLN NLRX1 NME1-NME2 NMNAT3 NNT NPEPPS NPLOC4 NPTN NRP1 NSF NT5C1A NT5C2 NUBPL NUDT19 NUDT6 NUDT9 NUP155 NUP54 NUP93 NXN OCIAD1 OGDH OLA1 OMA1 OPA1 OSBPL6 OXA1L OXCT1 OXSM P4HB PA2G4 PACSIN3 PAFAH1B1 PAFAH1B3 PALMD PARK7 PARL PARP9 PARS2 PBXIP1 PCCA PCCB PCMT1 PCYOX1 PCYT1A PCYT2 PDCL3 PDE12 PDHA1 PDHB PDHX PDK2 PDLIM1 PDLIM3 PDLIM5 PDP1 PDPR PEA15 PECAM1 PERM1 PET100 PEX19 PFKFB1 PFKFB2 PFKM PFN1 PGAM2 PGK1 PGK2 PGM1 PGM3 PGP PHB1 PHB2 PIN1 PIN4 PKM PLCD4 PLCL1 PLEC PLEKHF1 PLIN2 PLIN4 PLIN5 PLN PLPP1 PLS3 PMPCA PMPCB PNKD PNPT1 PODXL POFUT1 POLDIP2 POLG2 PPA1 PPA2 PPCDC PPIF PPIL1 PPM1F PPP1CB PPP1R14B PPP1R2 PPP2R1A PPP2R2A PPP2R5A PPP3CA PPP3CB PPP3R1 PPT1 PPTC7 PRDX1 PRDX3 PRDX4 PRDX5 PREP PRKAR1A PRKAR2A PRKCA PRKRA PRMT1 PRODH PRPS1 PRPSAP1 PRPSAP2 PRR33 PRUNE1 PRXL2A PSAP PSMA3 PSMA4 PSMA5 PSMA6 PSMB1 PSMB3 PSMB4 PSMB5 PSMB6 PSMB7 PSMC3 PSMC4 PSMC5 PSMD10 PSMD11 PSMD12 PSMD13 PSMD2 PSMD3 PSME1 PSME2 PTCD3 PTER PTGES2 PTGES3 PTGR3 PTPMT1 PTPN11 PTRH2 PVALB PYGM QDPR QRSL1 RAB12 RAB1B RAB24 RAB9A RABEP1 RACK1 RAD23B RALA RALB RAN RANBP6 RBBP7 RBM14 RBP1 RDH13 RDX RETREG3 RETSAT REXO2 RFTN1 RHOQ RHOT1 RIDA RMDN1 RNH1 RNPEP ROMO1 RPA1 RPL10A RPL11 RPL18 RPL22 RPL23A RPL3L RPL8 RPL9 RPLP2 RPN2 RPS13 RPS16 RPS20 RPS3 RPS6 RPS6KA3 RPS8 RPSA RRAD RTN2 RTN4 RTN4IP1 RYR1 SAMM50 SAR1B SARS2 SBDS SCCPDH SCN1B SCO1 SCP2 SDHA SDHB SDHC SDHD SDR39U1 SEC24C SELENBP1 SETD3 SF3B3 SFXN1 SFXN4 SGCA SGCB SGCD SGCG SH3GLB1 SHMT2 SIAE SIRT2 SIRT3 SIRT5 SKIC2 SLC16A1 SLC20A2 SLC25A11 SLC25A12 SLC25A13 SLC25A19 SLC25A20 SLC25A3 SLC25A4 SLC25A42 SLC25A5 SLC25A6 SLC2A4 SLC36A2 SLC37A4 SLC44A2 SLIRP SMARCC2 SMC3 SMIM20 SMPX SMTNL1 SMTNL2 SNF8 SNTA1 SNTB2 SNX17 SOD2 SPEG SPG7 SPR SPRYD4 SQOR SRP68 SSB SSBP1 ST13 STAC3 STAT3 STAT5B STEAP4 STIM1 STIP1 STOML2 STRN3 STUB1 STX4 SUB1 SUCLA2 SUCLG1 SUCLG2 SULT1A3 SUOX SUPV3L1 SURF1 SVIL SYNC SYNCRIP SYNJ2BP-COX16 SYNPO TACO1 TAMM41 TANGO2 TARS2 TATDN1 TBC1D17 TBCC TECR TFAM THNSL1 TIMCC TIMM10 TIMM13 TIMM21 TIMM44 TIMM50 TIMM8A TIMM9 TIMMDC1 TJP1 TLN2 TMBIM6 TMEM109 TMEM120A TMEM126A TMEM143 TMEM182 TMEM223 TMEM245 TMEM38A TMEM38B TMEM65 TMEM70 TMLHE TMOD4 TMT1A TMX2 TMX4 TNNC1 TNNC2 TNNI1 TNNI2 TNNT1 TNNT3 TNPO1 TNPO3 TOLLIP TOMM20 TOMM22 TOMM40 TOMM70 TOR1A TOR1AIP2 TPD52L1 TPP1 TPP2 TPPP3 TPR TRAP1 TRDN TRIM55 TRMT10C TSFM TSN TSNAX TSPAN8 TST TTN TUBA4A TUBGCP2 TUFM TXLNB TXN TXN2 TXNDC9 TXNL1 TXNRD1 UBA1 UBAC1 UBE2I UBE2M UBE2N UBFD1 UCHL3 UFC1 UGP2 UQCC1 UQCC2 UQCC5 UQCC6 UQCR10 UQCR11 UQCRB UQCRC1 UQCRC2 UQCRFS1 UQCRH UQCRQ USO1 USP10 USP15 USP24 USP9X VAPA VARS1 VCL VDAC1 VDAC2 VPS28 VPS35L VPS36 VPS37C VWA8 VWF WARS2 WDR1 WDR77 XPO4 XRCC5 XRCC6 YARS2 YBX3 YKT6 YWHAE YWHAH ZER1

Column: mmc2.xlsx-MitoComp_SubUs_MitoCarta_FEvsFC-TCA_cycle; mmc2.xlsx-MitoComp_SubUs_MitoCarta_MEvsMC-TCA_cycle
Caption: how many proteins that are unique to one or more group comparisons. See also **Table S1**  Table S1. List of all differentially regulated proteins, related to Figures 1 and 2
Genes (16): ACO2 CS DLD DLST FH IDH2 IDH3A IDH3B IDH3G KGD4 MDH2 OGDH OGDHL SUCLA2 SUCLG1 SUCLG2

Column: mmc2.xlsx-MitoComp_SubUs_MitoCarta_FEvsFC-Mito_Ribos; mmc2.xlsx-MitoComp_SubUs_MitoCarta_MEvsMC-Mito_Ribos
Caption: how many proteins that are unique to one or more group comparisons. See also **Table S1**  Table S1. List of all differentially regulated proteins, related to Figures 1 and 2
Genes (82): AURKAIP1 CHCHD1 DAP3 GADD45GIP1 MRPL1 MRPL10 MRPL11 MRPL12 MRPL13 MRPL14 MRPL15 MRPL16 MRPL17 MRPL18 MRPL19 MRPL2 MRPL20 MRPL21 MRPL22 MRPL23 MRPL24 MRPL27 MRPL28 MRPL3 MRPL30 MRPL32 MRPL33 MRPL34 MRPL35 MRPL36 MRPL37 MRPL38 MRPL39 MRPL4 MRPL40 MRPL41 MRPL42 MRPL43 MRPL44 MRPL45 MRPL46 MRPL47 MRPL48 MRPL49 MRPL50 MRPL51 MRPL52 MRPL53 MRPL54 MRPL55 MRPL57 MRPL58 MRPL9 MRPS10 MRPS11 MRPS12 MRPS14 MRPS15 MRPS16 MRPS17 MRPS18A MRPS18B MRPS18C MRPS2 MRPS21 MRPS22 MRPS23 MRPS24 MRPS25 MRPS26 MRPS27 MRPS28 MRPS30 MRPS31 MRPS33 MRPS34 MRPS35 MRPS5 MRPS6 MRPS7 MRPS9 PTCD3

Column: mmc6.xlsx-DEP_Comparison_HIIT-Gene_Name
Caption: 5D. Of these 251, 44% were mitochondrial proteins, mainly related to thermogenesis and OXPHOS (**Table S5**)  Table S5. List of correlations and differentially expressed proteins comparing the current study with previously published datasets, related to Figure 5
Genes (61): AK3 ART3 ATAD1 ATP5ME CA3 CACNB1 CACNG1 COQ7 COX4I1 COX5A COX5B COX6B1 COXFA4 CYC1 DLST DTNA EIF5 ETFRF1 GATD3 GHITM GRHPR GRPEL1 HCCS HSPA2 HSPA9 HSPE1 IDH3A IDH3G LRPPRC MRPS16 MRPS31 MT-CO2 MTCH2 MYLK2 NAMPT NDUFA6 NDUFA7 NDUFA8 NDUFAF4 NDUFB10 NDUFS4 NNT PDHX PDLIM3 PMPCB PNPT1 PPIF PPP2R2A PRDX3 PRKAR2A RNH1 RPS16 SDHB SLC25A3 SLIRP SMTNL1 STOML2 STUB1 TIMM44 TIMM50 TNNT3

Column: mmc6.xlsx-DEP_Comparison_Aging-Gene_Name
Genes (250): AASS ABCF1 ACAD8 ACADM ACADSB ACOT13 ACSL1 ACSS1 ADD3 ADI1 ADPRS AFG3L2 AGPAT3 AK3 ALDH2 ALDH4A1 ALDH6A1 ALDH9A1 ANK3 ANP32A ANP32E ANXA7 APOOL ARHGDIA ART3 ASB4 ATAD1 ATP5F1A ATP5F1B ATP5F1C ATP5F1D ATP5MG ATP5MK ATP5PB ATP5PD ATP5PO ATPAF1 BCAT2 BCL2L13 BCS1L BDH2 BLMH BZW1 CACNA2D1 CACNG1 CALU CAMK2B CARS2 CASTOR2 CAV3 CAVIN4 CBR1 CDS2 CHCHD3 CHMP3 CISD1 CKB CLPB CLPX CMC2 COL1A1 COL3A1 COL4A2 COQ8A COQ9 COX19 COX20 CPNE3 CSE1L CYB5A CYB5R3 CYC1 CYRIB CZIB D2HGDH DAG1 DARS2 DBT DECR1 DHODH DHRS7C DMD DNAJA1 DNAJA4 DNAJC19 DUSP3 ECHDC1 ECHDC2 EEF1A2 EEF1G EGFLAM EIF3B EIF4A2 EIF4G1 ENO3 EPHX1 ETFRF1 FERMT2 FH FHL3 GAMT GAPDH GGCT GGH GOT1 GOT2 GPHN GRB2 GRHPR GTPBP10 HAX1 HCCS HDGF HDHD3 HEXB HIBCH HINT1 HOMER1 HSPB1 HSPB3 HSPD1 HSPE1 IDI1 IMPA2 IMPDH2 ISOC2 JPH1 JSRP1 KLHL31 KPNA1 LAMA2 LAMB1 LAMB2 LAMC1 LAMTOR1 LDHD LIMCH1 LMNA LMNB2 LNPK LRPAP1 LRPPRC LRRC47 LRRFIP2 LTA4H MAOB MAP1S MARCKS MDH1 MEMO1 METTL26 MIMS1 MMUT MRPL47 MTRES1 MUSTN1 MYBPH MYG1 MYH8 MYOZ1 NAXE NDRG2 NDUFA8 NDUFAF2 NDUFAF7 NID1 NNT NUBPL NUP93 NXN OXCT1 PACSIN3 PALMD PBXIP1 PDCD6IP PDHX PFKFB1 PFKFB2 PGK1 PHKG1 PIN4 PLCD4 PLEC PLEKHF1 PLS3 PRKAA1 PRKRA PRUNE1 PSMD10 PSMD7 PTGES2 PYGM RAB12 RAB1B RBKS RBM14 RETREG3 RNH1 RPA1 RPL23A RPS13 RPS16 RTN4IP1 RYR1 SAMM50 SCAF8 SDHAF2 SGCD SGCG SH3GLB1 SIAE SIRT2 SLC16A1 SLC25A12 SLC25A3 SLC25A4 SLC44A2 SLIRP SMARCC2 SMTNL2 SNF8 SPARCL1 SQOR STAC3 STRN3 SUB1 SUCLG1 SUOX SUPV3L1 SVIL TIMM13 TIMM21 TLN2 TMEM143 TMT1A TMX2 TPI1 TPP1 TPPP3 TPR UCHL3 UFD1 UQCC6 UQCRC1 UQCRC2 UQCRH UQCRQ USO1 WDR77 YWHAH

Column: mmc6.xlsx-DEP_Comparison_T2DStudy-Unnamed_1
Genes (66): ACAD8 ACADM ACAT1 ACO2 ALDH1B1 ALDH2 APOOL ATP5F1E ATP5ME ATP5MG ATP5MK ATP5PB ATP5PF BCKDHB BCL2L13 BDH1 CBR1 COQ8A COX5B COX6B1 COX6C CYC1 DECR1 DIABLO ECHDC2 ETFA ETFB ETFDH FAHD1 FH GOT1 GRHPR HIBADH HINT2 HSDL2 HSPA9 HSPD1 IDH3B LYRM7 MT-ND4 MT-ND5 MTCH2 NDUFA2 NDUFA5 NDUFA8 NDUFA9 NDUFB1 NDUFS1 NDUFS3 NDUFV1 OGDH PDHA1 PHB1 PHB2 PRDX5 SAMM50 SCP2 SIRT3 SLC25A12 SUCLG2 SUPV3L1 TIMM50 TMEM126A TST TUFM UQCRC2

Column: mmc6.xlsx-DEP_Comparison_T2DStudy-Unnamed_10
Genes (57): ACADM ATP5F1A ATP5F1B ATP5ME ATP5MG ATP5PF BDH1 CA3 COX4I1 COX5A COX5B COX6A2 COX6B1 COX7A1 COXFA4 CYC1 DECR1 ETFB FH GATD3 GPD1 HCCS HSPA2 HSPD1 LGALS1 MDH2 MT-CO2 MT-CYB MT-ND4 MYBPC2 MYH1 NDUFA10 NDUFA2 NDUFA5 NDUFA8 NDUFA9 NDUFB10 NDUFS1 NDUFS2 NDUFS3 NDUFS5 NNT OGDH PDHA1 PDLIM3 PHB1 PRDX1 PRDX5 SDHA SIRT3 SLC25A11 SLC25A12 SLC25A3 SUCLG1 TIMM50 UQCRC1 UQCRC2

Column: mmc6.xlsx-DEP_Comparison_T2DStudy-Unnamed_19
Genes (229): ABCB7 ACAA2 ACAD8 ACADM ACADSB ACADVL ACAT1 ACO2 ACSF2 ACSL1 ADSS1 AFG3L2 AK2 AK3 ALDH1B1 ALDH2 ALDH5A1 ALDH6A1 APOOL ATAD3A ATIC ATP2A1 ATP5F1A ATP5F1B ATP5F1E ATP5ME ATP5MG ATP5MK ATP5PB ATP5PD ATP5PF ATP5PO BCKDHA BCKDHB BCL2L13 BDH1 C1QBP CA3 CACNA2D1 CAP2 CBR1 CHCHD3 CKMT2 CLPX CMBL COPS3 COQ10A COQ8A COQ9 COX4I1 COX5A COX5B COX6A2 COX6B1 COX6C COX7A1 COX7A2L COXFA4 CPT1B CPT2 CSE1L CYC1 DBT DCXR DECR1 DIABLO DLAT DLD DLST DUSP3 ECHDC2 EEF1G EEF2 EIF2S1 EIF4A1 ETFA ETFB ETFDH FAHD1 FH FHL3 FHOD1 FIS1 FYCO1 GALK1 GAMT GAPDH GATD3 GLUD1 GOT1 GOT2 GPD1 GPD1L GPT GRHPR GSTO1 HCCS HDHD5 HIBADH HIBCH HINT2 HOOK3 HSD17B10 HSD17B8 HSDL1 HSDL2 HSPA2 HSPA9 HSPB6 HSPD1 HSPE1 IDH3A IDH3B ISOC2 L2HGDH LARS2 LGALS1 LRPPRC LYRM7 MAOB MCCC2 MCEE MDH2 MECR MRPL44 MRPS23 MRPS6 MT-ATP6 MT-CO2 MT-CYB MT-ND2 MT-ND4 MT-ND5 MTCH2 MTOR MTX1 MYBPC2 MYH1 MYH2 MYL1 MYL11 NDRG2 NDUFA10 NDUFA13 NDUFA2 NDUFA5 NDUFA6 NDUFA8 NDUFA9 NDUFAB1 NDUFB1 NDUFB10 NDUFB3 NDUFB5 NDUFB7 NDUFB8 NDUFC2 NDUFS1 NDUFS2 NDUFS3 NDUFS4 NDUFS5 NDUFS6 NDUFS8 NDUFV1 NDUFV2 NDUFV3 NNT OGDH PBXIP1 PCYOX1 PDHA1 PDHB PDK2 PDLIM3 PERM1 PHB1 PHB2 PPA2 PPP2R5A PRDX1 PRDX5 PRKRA PSMA4 PSMB4 PSMD11 PTGES2 RAN SAMM50 SCP2 SDHA SDHB SDHC SH3GLB1 SIRT3 SLC25A11 SLC25A12 SLC25A3 SLC25A4 SLC25A6 SLC2A4 SMPX SNTA1 SOD2 SUCLG1 SUCLG2 SUPV3L1 TARS2 TIMM13 TIMM21 TIMM44 TIMM50 TIMM8A TMEM126A TMEM143 TNNI2 TRAP1 TRMT10C TST TUFM TXNL1 UBA1 UQCR10 UQCRB UQCRC1 UQCRC2 UQCRFS1 USP9X VDAC2

Column: mmc4.xlsx-TOP_1_Proteins-symbol
Caption: B and T cell receptor signaling pathways (PPP3CB, RAF1, SOS2, and RHOA) (Figure 4B; **Table S3**)  Table S3. List of top 1% genes and proteins in the centrality analysis, related to Figure 4
Genes (30): ACO2 ATP5PB COX4I1 COX6C COX7A1 COX7B ECI1 FH GCSH HDHD5 HSDL2 KGD4 LRPPRC NDUFA10 NDUFA12 NDUFA13 NDUFA6 NDUFA9 NDUFB10 NDUFB4 NDUFB5 NDUFB8 NDUFC1 NDUFC2 NDUFS1 NDUFS2 NDUFS3 NDUFS4 SLIRP SUCLG1

Column: mmc4.xlsx-TOP_1_Genes-Unnamed_0; mmc4.xlsx-TOP_1_Genes-symbol
Caption: B and T cell receptor signaling pathways (PPP3CB, RAF1, SOS2, and RHOA) (Figure 4B; **Table S3**)  Table S3. List of top 1% genes and proteins in the centrality analysis, related to Figure 4
Genes (69): ACP1 ANAPC16 ANXA7 ARL6IP5 ASH2L AUP1 BUB3 C8orf33 CASC3 CBX1 CCDC43 CDC123 CLDND1 CNBP COPS3 COPS7B CSDE1 CTCF DCAF6 DNAJA2 EIF2S2 ENSA EWSR1 GLG1 GNL3 GORASP2 HNRNPA3 HNRNPDL ISY1 MACROH2A1 MARK3 METTL3 NONO NRBP1 NRDC OLA1 PAIP1 POLE3 POPDC3 PPP3CB PRPS1 PSMA3 PSMC5 PSMD6 RAF1 RHOA RRAGA RTF1 SECISBP2 SETD3 SLC25A37 SLC4A1AP SOS2 SRP68 SRSF9 STX16 SUGP2 TCEAL1 TM2D1 TMCO1 TMED2 TSPAN3 TSR1 UBAP2L UBE2L3 UBE2V1 UBE2V2 XRCC5 YTHDF2

Column: mmc5.xlsx-edges-Target
Caption: VO2-peak, 48 and 49 respectively, were proteins, all of which were known mitochondrial proteins (**Table S4**)  Table S4. List of proteins in the CS activity/VO2 peak sub-network, related to Figure 4
Genes (74): ACADSB ACAT1 ACO2 ATP5F1A ATP5F1B ATP5F1D ATP5MC1 ATP5ME ATP5MG ATP5MK ATP5PB ATP5PD ATP5PF ATP5PO BCKDHA CHCHD3 CKMT2 COX5B COX7A1 COX7A2 CS CYCS DECR1 ETFB FAM162A FH GATD3 GRPEL1 GSTK1 HINT2 HSPD1 IDH2 KGD4 MDH2 MICOS13 MIPEP MT-CO2 NDUFA10 NDUFA12 NDUFA13 NDUFA2 NDUFA5 NDUFA6 NDUFA8 NDUFA9 NDUFB1 NDUFB10 NDUFB11 NDUFB5 NDUFB8 NDUFB9 NDUFC1 NDUFS1 NDUFS2 NDUFS4 NDUFS6 NDUFS7 NDUFV1 NDUFV2 NMNAT3 NNT PDHA1 PDHB PPP3CB SDHA SLC25A4 SUCLG1 TFAM TMEM120A TUFM TUSC2 UQCRC1 UQCRFS1 VWA8

Column: mmc3.xlsx-All_263_DE_Pairs-Gene_name
Caption: the gene-protein pairs were significantly correlated, of which 95% were positively correlated (Figure 3A; **Table S2**)  Table S2. List of all gene-protein pairs, related to Figure 3
Genes (263): AASS ABCB7 ACADM ACADSB ACO2 ACTN1 AFG1L ALDH6A1 ALDH7A1 ALDOA ANXA6 AP1G1 APOBEC2 ARHGDIA ARMCX3 ASB14 ASB4 ATP2A1 ATP5F1B ATP5F1C ATP5F1D ATP5PB ATP5PD AUH BANF1 BDH1 BPHL CAB39 CACNB1 CACNG1 CALU CAMK2A CAMK2B CAP2 CAPZA2 CARM1 CASQ2 CAV3 CDS2 CFL1 CHCHD3 CHCHD7 CKB CKMT2 CLPX COL1A1 COMTD1 COX15 COX20 COX4I1 COX6A2 CRYZ CS CSRP3 CYB5R3 D2HGDH DAP3 DARS2 DBT DDAH1 DECR1 DES DHTKD1 DLAT DLD DYSF ECI2 ECSIT EEF1A2 EIF4G3 ELN EMILIN1 ENO3 EPS15 ERMP1 ETFA ETFDH FASTKD2 FH GALK1 GAMT GAPDH GBE1 GCSH GGCT GHITM GLRX GLUD1 GOT1 GOT2 GPD1 GPD1L GPS1 GSTK1 GSTO1 GUF1 HADHB HIBADH HMOX2 HOMER1 HSDL2 HSPA2 HSPB1 HSPB6 IDH2 IMPA2 ISOC2 ITGA6 JPH1 JPH2 JSRP1 LAMC1 LBP LDHA LDHB LETM1 LGALS1 LMNA LMNB2 LONP1 LRRC20 LRSAM1 MAP1S MAP7D1 MAPK12 MAPKAPK2 MDH1 METTL26 MFN2 MIPEP MMAA MOB2 MRC2 MRPL48 MRPL54 MRPL55 MRPS16 MRPS18B MRPS34 MRPS6 MT-ATP6 MT-CO2 MT-CYB MT-ND2 MT-ND3 MT-ND4 MT-ND5 MTIF2 MUL1 MYBPC2 MYH1 MYL1 MYL11 MYLK2 MYO18B MYO1B MYOZ1 NAMPT NCALD NCK2 NDUFA8 NDUFA9 NDUFAF7 NDUFB11 NDUFS1 NDUFS2 NDUFS7 NFIC NID1 NMNAT3 NNT NUBPL NUDT19 OGDH OPA1 OXSM PACSIN3 PAFAH1B3 PALMD PBXIP1 PCCB PDHA1 PDHB PDLIM1 PDLIM3 PFKFB2 PFN1 PHB2 PHKG1 PLEKHF1 PLPP1 PODXL PPIF PPP1R2 PPP3CA PPP3CB PPP3R1 PRDX3 PRDX4 PRKAA1 PRODH PSMC3 PSME4 PTCD3 PVALB PYGM RAB12 RAB1B RBP1 RDH13 RFTN1 RNH1 RNPEP RPL36 RPLP2 RTN2 RTN4IP1 SAR1B SCP2 SDHA SDHB SDHC SGCB SIRT5 SLC16A1 SLC25A5 SLC25A6 SLC44A2 SMTNL2 SNTA1 SOD2 SPARCL1 SPRYD4 STIM1 STIP1 STUB1 SUCLG1 SUPV3L1 TBC1D17 TIMCC TIMM8A TMEM109 TMEM120A TMEM223 TMEM245 TMLHE TMT1A TNNC2 TNNI2 TNNT3 TPD52L1 TPPP3 TSFM TSPAN8 TUBA4A TXNRD1 UBE2I UCHL3 UQCRC2 VAPA VDAC1 VWA8 YWHAE

Column: mmc3.xlsx-56_Male_CommonPairs_Both-Gene_Name; mmc3.xlsx-56_Female_CommonPairs_Both-Gene_Name
Caption: the gene-protein pairs were significantly correlated, of which 95% were positively correlated (Figure 3A; **Table S2**)  Table S2. List of all gene-protein pairs, related to Figure 3
Genes (56): ABCB7 ACADSB ATP5PB CACNB1 CARM1 CAV3 CHCHD3 CHCHD7 CKB COX15 CS DECR1 DLD GHITM GLRX GLUD1 GOT2 GPD1L IMPA2 JSRP1 LDHB LGALS1 LRRC20 MAP1S MDH1 MIPEP MRPS16 MRPS6 MT-CO2 MT-CYB MT-ND5 MYBPC2 NDUFA9 NDUFAF7 NDUFS1 NFIC NNT OPA1 PBXIP1 PCCB PDHA1 PDHB PDLIM3 PFKFB2 PPP3CB RFTN1 RTN2 SDHC SIRT5 STUB1 TBC1D17 TIMM8A TMT1A TNNC2 UCHL3 UQCRC2

Column: mmc3.xlsx-23_CommonPairs_Male-Gene_Name
Caption: the gene-protein pairs were significantly correlated, of which 95% were positively correlated (Figure 3A; **Table S2**)  Table S2. List of all gene-protein pairs, related to Figure 3
Genes (23): ASB4 CRYZ CSRP3 ECSIT EPS15 ERMP1 HMOX2 HOMER1 ITGA6 LAMC1 MFN2 MOB2 MT-ATP6 MUL1 MYH1 NID1 PAFAH1B3 PHKG1 PODXL PVALB SGCB SLC44A2 YWHAE

Column: mmc3.xlsx-21_CommonPairs_Female-Gene_Name
Caption: the gene-protein pairs were significantly correlated, of which 95% were positively correlated (Figure 3A; **Table S2**)  Table S2. List of all gene-protein pairs, related to Figure 3
Genes (21): ARMCX3 BANF1 CFL1 COL1A1 CYB5R3 DHTKD1 ELN EMILIN1 GBE1 LMNA MAPK12 METTL26 MRC2 MYO18B NUBPL PRKAA1 RAB1B RPLP2 STIP1 TMEM109 TMEM245

Column: mmc3.xlsx-48_CommonDEPs_FE_DEG-Gene_name
Caption: the gene-protein pairs were significantly correlated, of which 95% were positively correlated (Figure 3A; **Table S2**)  Table S2. List of all gene-protein pairs, related to Figure 3
Genes (48): AASS ACADM ALDOA ANXA6 ARHGDIA ASB14 ATP2A1 ATP5F1D AUH CACNG1 CAMK2A COMTD1 DBT DLAT DYSF GCSH GUF1 HADHB HIBADH HSDL2 HSPB1 LETM1 MMAA MRPL48 MRPL54 MYL1 MYL11 NCALD NDUFB11 NDUFS7 NMNAT3 NUDT19 OXSM PALMD PHB2 PRDX3 RBP1 SLC25A6 SNTA1 SOD2 SPRYD4 TMEM223 TMLHE TNNI2 TNNT3 TPPP3 VDAC1 VWA8

Column: mmc3.xlsx-55_CommonDEPs_ME_DEG-Gene_Name
Caption: the gene-protein pairs were significantly correlated, of which 95% were positively correlated (Figure 3A; **Table S2**)  Table S2. List of all gene-protein pairs, related to Figure 3
Genes (55): ACO2 AFG1L ATP5F1B ATP5F1C ATP5PD BDH1 BPHL CAB39 CAP2 CAPZA2 CASQ2 CKMT2 COX4I1 DAP3 DARS2 DDAH1 ECI2 ETFA ETFDH FH GGCT GOT1 GPD1 GSTK1 GSTO1 HSPB6 IDH2 JPH1 MRPS18B MT-ND2 MT-ND4 MTIF2 MYLK2 NDUFA8 NDUFS2 OGDH PPIF PPP1R2 PPP3CA PPP3R1 PRODH PTCD3 RAB12 RDH13 RTN4IP1 SAR1B SDHA SDHB SLC16A1 SLC25A5 SUCLG1 TIMCC TMEM120A TSPAN8 VAPA
